Source: Rummagene, which extracts columns of genes from supplementary tables. Genes are given as human symbols even where the study used another organism, and not in the table's order.

Genes (2479): TIMM17A, PIM3, IMPA2, LOC112694756, S100A11, ATP5IF1, BCAR1, TMEM50B, NLGN3, HOXA11, TMEM201, GLMN, PLPP3, NDUFS7, SLC25A44, FMN2, STIP1, SLTM, CALM1, VDAC3, CDC20, DYNLL1, UQCR10, MKI67, OXTR, ANKRD13D, VSIG10L, ACTA2, WDR76, VEGFA, NFKBIE, TEX2, DENND2C, FAM13C, UBE2S, NOP58, SULT1A1, TRAF5, LZTS1, CCDC85B, PMFBP1, RAD18, SELENOW, CXCL11, CDK2, SELENOP, NME2, CYP27A1, LGI2, RNASEH2B, ACP4, DDX19A, E2F2, TPM3, ARHGDIA, PWP2, PPP1R13B, CLTB, H2AC18, LONRF3, TNC, CEP295, MGAT1, STEAP3, HS3ST3A1, GLI3, CCL7, CES3, SLC9A7, TRIM54, TNFSF15, CDCA2, IMP4, CHST11, NOCT, ETAA1, ENO2, FCHO1, FANCM, ATG3, GRIN2D, BCLAF1, RHBG, ADAM19, TTC9, WBP4, SREBF1, PRELID3B, CENPVL3, FKBP1A, KATNAL1, PRADC1, SRGN, TMEM53, SAA2-SAA4, GPAT2, LIMCH1, DHX29, NUTF2, EXTL3, ZNG1F, SLC16A7, DIAPH1, SPINT2, ADGRE2, GGTLC2, NUF2, CYP4B1, LDLRAD3, PTPRT, PAFAH2, EPAS1, ONECUT2, TPTE, CCNA2, H4C15, CASTOR2, CEBPD, APCDD1, PCBP3, MYO9B, GDPD5, SNAP91, SLC9A1, EEA1, FARSA, H2AC21, FAM110C, TIMELESS, ETF1, MAP1LC3B2, PPME1, COX4I1, RRS1, PKD2, UTP3, COL27A1, SGMS2, MND1, HSPA6, COL5A1, MGST3, ETV6, ERVMER34-1, PNN, NPY1R, TEKT5, PXDN, MAP2K4, ITGAV, SMIM31, DRAM1, CDKN1B, MARS2, TUBG1, PYGL, LRG1, UBE2K, UMPS, HSPB1, CTNNA2, ADAM23, TNFRSF10B, HK1, SAGE1, NPC1, POLE2, ASF1B, SYN2, FCMR, ACTBL2, PREX1, HSPD1, ZNG1A, THAP6, NLGN1, DENND2D, REEP5, CADPS2, VDAC2, DLEU7, IVNS1ABP, CCDC160, SCART1, SCCPDH, CPE, STBD1, HSPA4L, RAD51C, MTF1, MYCBP, PCM1, GSTM3, ATOX1, HSD11B1, KRT8, NOP2, EPB41L3, EIF3I, TXNL4A, ELOVL6, SLC27A6, PKNOX1, ELL2, ABCA4, ACP2, C1orf226, LBX2, RRH, TUBA1C, SLITRK5, GBP5, DIO2, SHC1, UGT2B10, RALGAPA2, UBE2E1, SPIC, DNA2, TC2N, DDX3Y, CCL8, FAM47E-STBD1, AURKB, H2AZ1, FFAR2, HR, AQP1, HNRNPDL, NKX6-1, MINAR1, DNASE1L3, TTLL3, MLKL, SLC35F3, MLIP, AP5B1, LETM1, AP2B1, APOL6, BRD4, MSH6, SCRN1, SERF1A, UBE2T, CALR, SCAMP4, CLCC1, PKHD1, AKR1C3, EIF4B, CDKL4, INF2, RFLNB, C1QBP, INAVA, IL18, PCMT1, BIVM-ERCC5, CORIN, RFTN1, TMEM255B, P2RY6, RAP1A, MRPS6, CTPS1, RAB3A, SPARCL1, SCAMP3, H2AC7, IER5, MPV17L, COASY, HAUS2, FAF2, CLPTM1L, MYORG, TENT5C, SASS6, TAFA4, MAP3K8, PTGES3, GRAMD2A, ARHGAP11A, ITGA11, IKBKE, URB2, PPA1, HMGN3, BRIP1, RANBP3L, DMRT2, RBM27-POU4F3, BRDT, SMAD7, LUZP1, IQCC, SLC38A2, COX7C, PCOLCE2, PLOD1, HSPB8, WIZ, ELOA, GSAP, NDC80, PPARGC1A, SOD1, RCAN1, H2AC19, MUC4, H2BC6, TCP1, MTFR1L, MTUS2, FGF17, DNAJC8, CRYBG2, NLRC5, ACER1, TCIM, SCAF4, PGRMC1, ATP10D, CTSC, COX5A, IL22RA1, MAGT1, NHS, NOD2, AHDC1, CCDC25, ADNP, TNFRSF10A, SERPINB11, RNF182, IL20RB, FSBP, MSANTD4, EIF4A2, PDGFD, ICMT, PABPC1, YOD1, MT1X, RNFT1, CEP43, R3HDM4, MAP4K5, NOMO3, MBD2, MYBL1, BCL2L15, MSX2, LUZP2, TMEM167A, ATOH8, PRCC, ARID5B, ZNF778, IL9R, NDST1, PLSCR1, HNRNPD, DLST, ZDHHC2, UGT2B15, FOXQ1, COLGALT1, PMF1, H3-7, NCALD, SLC6A20, LGALS9, WDR62, CCK, GLRX, HGS, TREX1, ABHD17C, DDO, GDI2, NFKBIA, GK, TMC5, STEAP4, GATA6, DPF3, CD83, CHAF1B, SH3BGRL, PGM5, NKD1, KHSRP, NCAPD3, SEMA3F, RHNO1, DOCK11, RHBDL1, KIF22, NUDT4B, FBXO33, EHD4, ADAMTSL3, FLT4, MAGEA2B, UBQLN4, FZD4, EXOG, FAM107B, BRI3BP, ATP6V0C, H1-6, LCN2, CDH3, UGT1A7, CYP2S1, STK17A, SNPH, ENPP1, ABCC5, RANBP9, RNF223, IGFBP3, PDSS1, SRGAP1, SPIRE1, AMMECR1L, CNNM4, TMEM64, WDR44, PATL1, TUBA1A, PYGB, FMNL2, MTHFD1, CNOT7, PLEKHA6, DHRSX, TAOK2, ARPC4-TTLL3, TJP3, GAS2L3, KCNIP4, RNF26, DMBT1, NEURL1, SDR42E1, NQO1, BARD1, LPL, TNFRSF12A, ARTN, DHX37, IFI16, PARK7, DMBX1, DPP10, CCDC184, H2AC4, NFKB1, APOLTP, FMO4, CASK, CFAP73, RAB38, WNK4, ANO6, SECISBP2L, TECR, NCAPG, EFHD2, PARP14, SPTBN1, CT45A10, RLIG1, FAU, HPSE, ATP5F1E, ZNF684, ARL4C, SEMA4B, UQCRFS1, PAQR9, C10orf62, STC1, C1orf162, PYGM, PARP2, ID2, PRKDC, SLC36A2, BIRC3, LRRTM3, MLXIP, GAS6, ARHGEF18, RAB5IF, ROBO2, MSS51, SLC16A14, CCDC124, ZNF552, SEMA5A, RHOBTB1, GLYATL2, PGLYRP2, COL9A2, POGK, SLC38A6, GNAT3, CACNB4, PRKN, MRPL12, NPLOC4, H1-2, TCEAL2, OASL, LNX1, MYLK2, SLC39A1, KLC2, ZNF704, UTP15, MED9, FBXL7, DENND2B, MTLN, NDRG1, EIF5A2, FGF13, PPIF, RNF133, MAN2B1, CHD1, IFIT5, HYAL3, DNAJC11, SLC4A11, ASAH1, FARSB, DAAM2, ALDOA, SLC25A1, SLC19A3, ELOVL5, DONSON, JUNB, STMN1, RGS17, NFS1, ADGRL3, MAGEC3, LPXN, CCN2, TICRR, HSD17B12, DIXDC1, C5orf47, NBEAL2, DIPK1A, ITPRIPL2, RASL10A, SELENOK, CRIM1, SPAG1, SCAP, TINCR, NR4A2, ERC2, FANCA, NDUFA7, CMC2, NEUROD4, PCDH11Y, GORASP1, CASP10, FYB2, MICA, RGPD1, RMC1, ATG4A, SYNGR1, DDA1, KLF5, EMC1, ITM2A, GPATCH2L, TAF4, DYRK2, RNF11, MCM8, GINS2, MNS1, MCTP1, GGH, TACSTD2, RTL4, SMIM10L2B, SOX9, CEP89, SLIRP, SCML2, NOMO1, AGL, HOXA9, ADAM21, MCM6, FZD1, SH3PXD2B, PITX1, GATA2, GNPTAB, CCT8, ASIC3, KIAA0040, PCLAF, NACC1, UTP11, EDN1, ANLN, H2AC8, SIDT1, KIAA0930, TLE1, UBALD1, SYF2, GCN1, TLR2, KIF5B, GJB2, PEX26, YAP1, ZNF711, SAR1B, SLC16A10, TMSB15C, CIB2, SEC24A, CLEC2A, GABRE, TMA7, CDYL2, SLC39A2, GREM2, UBE2O, CACNB1, SAA2, SMIM47, ENTREP3, AOC2, IL6ST, RAB2A, MAGEA1, RNF148, PAK1IP1, WNK1, SETD7, EI24, CEMIP2, ID3, APBB1IP, H2AC20, TPRG1L, TOP1, ABCG4, DNAJC6, APOL1, UGT2B17, RIC8B, SPATA32, KIF20B, NT5DC2, ALG5, SAV1, EXOSC9, CKAP2L, TUBB, AMPD1, GPR75, PHTF2, ATP1B1, NEBL, UGT1A6, H2BC7, MTA1, PPAT, ADAMTSL1, DOCK5, MAPK4, FGD1, PCDH9, PDE4B, RELT, ACAA2, GSG1L, AP3D1, ITGBL1, C3orf22, ALYREF, ARHGAP31, ORC6, PCNA, TXNDC16, KIAA0513, RPL22L1, TRMT10C, TMPRSS4, TTN, KPNA3, PSMB9, CCDC141, PFKP, PDGFRL, BCAS2, SAMHD1, ENTREP2, POLA2, H2AC14, CCNO, HYPK, UNC5B, LRP10, CLIC6, DCHS2, SACK1A, ANO5, KIF16B, LARGE1, HAO2, SNAI1, H3C6, NUDT11, TFRC, SIMC1, IDH2, FRMD4B, DPY19L1, GCM1, CERS6, MPZL1, ATN1, GALNT17, CCDC47, ADORA1, HLA-F, CPNE9, SIX4, UACA, ANKRD34B, GSTM5, CRYAB, PSMA5, TOMM40, BTG3, LOC102723996, PRKAG2, SGTA, RHOD, DDRGK1, ENTPD3, SPRY3, FN1, PHEX, STARD7, LRP4, LAMC2, POF1B, MTSS1, BRCA2, RAPSN, POLD3, PLA1A, RHOBTB3, PNP, FAM111B, RAD21L1, SLC5A3, CMPK1, MSI2, PPP4R3A, PMP22, AMIGO2, RAPGEF5, SLC1A3, PDE8A, UBA52, ZNF354A, PGAM5, KLHL13, HTRA1, GABARAPL1, PLCXD1, CHML, CDKN3, STRAP, AZGP1, CDK14, MICOS10, PGBD5, RPS15, IL16, RAVER2, TAF13, KCNS3, B2M, PPP2CB, HIVEP3, TPX2, HLA-DPA1, SLC52A3, SNX14, TRIM47, DDX23, KIF2C, SGPP1, EMC8, PPP2R5B, SRD5A3, PPP2R2A, TENM2, CDCP1, CNTNAP3, BLVRB, RACGAP1, SLBP, CHADL, LMO4, DLGAP5, CHMP2A, PJA1, RBM44, TIPARP, ATP5MG, TAF1D, NALCN, TCIRG1, FEZF1, PA2G4, TNFRSF13C, AUP1, RNF126, MAP3K1, RALGPS2, TP63, VMA12, MEIS1, LAMA3, C12orf43, SRD5A1, SLC25A24, COPS9, DOK3, PPM1J, PANX1, CILP2, CFAP298-TCP10L, FKBP4, LAD1, NUSAP1, NRXN3, SLC7A2, ARL1, NDOR1, H3C15, CIAO2A, CYP2E1, TMEM94, DUS4L-BCAP29, VAV3, CBLL1, GLB1L2, SNURF, STYK1, PPP1R13L, MYO3B, PTER, TNFRSF6B, DPYSL3, GEM, PLOD2, CDCA5, ZCCHC24, HOXD13, WWP1, BDH2, IL19, SMAD6, SLA, RPS26, NOS3, GOT2, KRTCAP2, GNA11, CDCA8, CRIP2, TNS3, PIN1, TICAM1, PSMC6, AUTS2, MAML3, KNL1, POLR2E, SPATS2L, DR1, PTTG1IP2, SAMD4A, EMC6, ARPC5, PTGS2, POM121, FREY1, ACSF2, SCN4B, TBCA, SRRM3, CIP2A, RFX2, IL17RB, DTL, IRF1, HNF1B, DNM2, WIPI1, OTUD3, B3GNT2, PSPC1, LSM4, SH3PXD2A, RIMKLA, SCAF1, IGSF21, APOC1, KIF20A, VARS1, SHROOM3, FHOD1, HIGD2A, ASIC4, PGAP1, VRK1, ROR2, CREG1, TFF1, SF3A3, ESRRB, EGFR, SLC66A2, DSN1, KCTD9, CABYR, GAMT, NLRP14, ST8SIA5, PLK4, KIAA0586, DOCK4, SAMD9, TBC1D8, TAGLN2, NACAD, EMC3, MAT1A, FGD6, NAA15, FES, NUDT4, GCLM, RTTN, NPFFR1, ESRRG, MROH6, CHPT1, TUBA4A, ID1, KITLG, LTBP1, EPHB3, HPD, CHERP, ORC1, ZWINT, CSGALNACT1, INTS5, ABHD6, MGST2, AMH, DNTTIP2, SLC39A11, NFASC, H3C13, FURIN, DBNDD1, TRIM38, TTLL7, B4GALNT1, HEXIM1, PEG10, SAMD4B, OSBPL3, EIF2B1, ABCC12, FOXD2, ARCN1, SULT1A4, PET117, LRP8, CENPE, ASTL, MBNL1, THEMIS2, CENPO, DUSP6, UBE2N, ZNF35, ZNFX1, FAM89A, ELF3, HOXA1, IFFO2, MANBA, PLPP2, CYP1A1, RNF112, PSMC3, POFUT3, ERO1A, C5orf34, JMJD6, HES7, BAZ2A, TGFA, H4C11, FEZ1, PABPC4, ABCA12, LTB4R2, PGM1, PPP1R9B, HLA-C, EXOSC10, HARS2, GINS4, WT1, AAK1, ARMH4, PSMC5, PAPPA, DHCR24, CHRNA5, SPRED1, IL4R, SIPA1L1, SH3BGRL2, FOXM1, PCYT1A, SSH3, PSMC1, HMGN5, TSC22D2, CAPN15, RHOB, MBD3, UBR7, MALL, ACSS2, ADAP2, PAM, UNC45B, PSMA7, KY, JAK3, FYTTD1, GFOD2, SH2D4A, ANKRD53, GYG1, ZNF672, PPP3CC, UGT2B28, ADD2, SGPP2, RARA, CSE1L, DZIP1L, G6PD, KCNU1, GPR39, TMEM63C, CDC25A, MOXD1, TMEM102, UBL5, SULT1A2, SUPT6H, NFIC, DUSP4, GOLGA6L7, CORO1C, GGTLC3, PCDHB7, GINS3, RASD1, SMAD9, ELOF1, OAS1, EHD1, PDZK1IP1, DNAJC14, FBXO5, SLC22A15, SH3GL3, SLC8A3, GAN, ODC1, PTMA, GABRA5, CCNJL, A1BG, S1PR2, PI4K2B, PIMREG, POLQ, IVL, KIAA2013, POU5F1, WDR49, ARHGAP44, PACRG, FAM32A, LPGAT1, PRDX2, SSTR2, LOC127903862, ACOT7, MAGI3, GNAT1, CYP4F22, RPS5, LEF1, DUSP10, GAPDH, ZNF703, S100A14, HYOU1, GATAD2A, ATP2B1, ITGB6, SPC24, NETO2, PKN2, RTN4, PRPF3, IL13, CHEK1, SIK1, TIPIN, BCL6, DOCK8, UQCRB, PCSK5, RTN3, DNAJB6, LAPTM4B, COL6A3, FTH1, PGCKA1, RBM8A, ADCY9, KXD1, PTDSS1, CORO1A, USB1, ASPM, GLIS1, DOCK3, RIT1, MTFP1, LOC102724594, DYRK3, VDR, CHAC2, YBX1, PPTC7, TMEM120B, CYP4Z1, TFAP2C, ASGR1, TMPRSS11E, NDC1, MRPL47, HINT1, ENOPH1, FHIP2B, HIP1R, NCAPH, DTX3, DNAJB13, CX3CR1, MRPL21, NOP16, PLAAT2, LOC128125816, PRR5L, MRPL4, NONO, NEIL3, SSUH2, GEN1, BDKRB2, CFL1, SYNE3, ATP1A4, SYDE1, FEN1, SCEL, GSTM1, TUBGCP4, PLK3, IL27RA, TMPO, CENPS-CORT, FAM193B, PGAM1, FBXO31, HOGA1, RNF114, NDUFB10, KLHL25, UTP4, ISYNA1, HNRNPH1, ALCAM, ILF2, COPS5, ICAM2, FTSJ3, PLA2G4A, MICAL1, GRHL1, CMTM4, MRPL36, FCHSD2, POLB, POLR2A, SMPD3, PAQR5, EXOC8, SLC7A7, NBPF26, GPRC5B, AGT, NDFIP1, CCDC80, MRPL18, TUBA8, DRG2, DGKG, CHD8, DHX9, LSM7, FAS, SOWAHA, ZFP36, C3orf38, LGALS9C, MEF2C, MDC1, NOSTRIN, NABP1, SDC2, GALE, KIF23, TENT4A, ZBTB25, SLC19A2, NDFIP2, MRPS18A, PLIN5, CLIP4, DUSP3, LMNB1, SH3BGRL3, H2BC18, RNF217, GPSM2, PCDH19, NAA20, RASGRP3, PGC, PIP, CDK18, OR11H12, SHISA9, PDE4D, KPNA1, RGS4, MT2A, IFITM3, HSP90B1, SLC9A9, DLG5, EPHX4, DEPDC1B, MBNL2, WDR47, TOX3, PINX1, CNTNAP3B, MTDH, UQCR11, SYNPO2L, PRKCSH, KIFC1, CA4, SMN1, SHD, ATP6V1H, FH, NAP1L2, HLA-DMB, LSM10, ETS2, TMCC3, SLC6A3, ADD3, DERA, UCP3, ESPL1, ZBED6, HIPK1, TNFAIP3, RBM38, HLA-A, SCFD2, SPIDR, KIFC3, HUNK, MARVELD2, SERTAD2, RUMY3, SERPINI1, R3HCC1, PLPBP, DNAJC9, PLCL1, RPL27, ICOSLG, C19orf47, SARDH, ALAS1, TUBB4B, DIAPH3, HFM1, DAD1, ITPKB, KISS1, DNAJA4, EPN3, GRIP1, PLS1, KPNA2, DNAJC1, SOWAHD, EIF2S1, AMOTL2, CCND1, EXO1, LTB4R, NDUFS5, TOE1, CCDC163, SMC4, CASP1, C19orf53, DUSP16, BCAP29, SOCS4, RABGGTB, ANKRD29, C3, PSMB4, TSC22D1, RADIL, CD99, COX8A, PDK4, H2AC16, KCNIP3, CHST15, ARHGEF38, SNX24, CDC14A, TAS2R9, ZDHHC5, PCDH11X, NUDC, PKMYT1, EIF4E, FUS, MREG, BEX5, GTF2H2C, HSPA8, MAK16, TMCC2, IGFBP5, DNMT1, NFKB2, TLR7, SLC37A1, DAPP1, NRDC, TMEM70, C3orf52, MYBL2, BPNT2, ZNF689, IL32, SDC1, HS3ST3B1, PLA2G4E, CISH, RPF2, NPAS2, MASTL, FCGBP, BOC, TACC3, ELOVL4, CHCHD7, ANTXR1, LONRF2, CCT3, KNTC1, ATP6V1A, PLCH1, TRABD2B, IDE, RER1, MKNK2, ALKBH6, CCDC137, CDC42, PSMA6, PNPLA6, WDR77, MED12L, BAG4, STX16, PTPRK, PFN1, TNFAIP2, GPX8, AMPH, LEPROTL1, ABHD13, ELF4, GRK5, MST1R, RNF43, ORAI1, PSMA3, CDC42EP3, TMEM74, PRDX1, EPHX1, USP15, BIRC2, PSMD2, FAM81A, ALDH1A2, TRIM39-RPP21, NPR3, RBP5, PKM, NAF1, KLK1, SGK2, UCK2, H4C8, CAPZB, GPR19, VTCN1, CDC7, TPD52L1, OAS3, REEP4, ANXA11, LRFN2, TTF2, PLAAT4, FKBPL, USF1, COPS2, ACTN4, FGFR1, FOXD4L5, ALDH4A1, SPSB1, GFOD1, OR2M3, SNX27, SLC25A4, RND3, NFAM1, SP110, RPL36, PPP1R14B, H3C1, STK4, DEFB134, HSPE1, IFI27L2, E2F8, UBA7, SRM, MACC1, PIK3R3, PRDM2, NEDD4, RFC4, SMTN, RSPO4, MAB21L3, ENAH, LRPAP1, TYMP, LONP2, NMU, CTRB1, RRP7A, DUSP2, AMD1, CT45A1, TMEM131L, RNF207, ABTB3, CASP4, YWHAZ, SRSF3, LRR1, PSMG1, RPL7, ZDHHC3, SACK1D, H2BC8, CYCS, TUBA1B, IFIT1, NLRP4, PRSS12, GPR137C, HSP90AA1, LIME1, H2BC4, NHP2, SLC16A6, SDR16C5, CCDC86, VWA5A, GART, CP, GRM8, TMEM108, NAB1, PRDM8, ANK1, GIPC1, CCN4, IYD, HEPHL1, ATXN1, PRDX6, SYT17, SPAG5, MYB, ACVR1B, VPS26A, MFAP1, GPR137B, LIFR, TMEM165, CT45A5, ALOXE3, CCDC106, SCARA3, SGK1, ITSN1, FANCI, FOXD4L3, MAN1A1, CCND3, DHFR, SPC25, METRNL, HSP90AB1, ENC1, SLC8B1, PVR, FAM124A, FXYD5, TSPAN7, ARHGEF28, KNG1, CNTNAP3C, RIGI, RASL11A, USP24, HNRNPAB, SERTAD4, CD40, TK1, PGD, GSTM4, MYH6, GTF2F1, SQSTM1, UTP20, IL17RE, MAPRE1, BTN2A2, FKBP1C, RAPH1, THRSP, NLGN4X, SPEN, VWCE, DSCC1, SLITRK2, NOMO2, CA12, H2AC11, GTF3C6, NR4A3, SHCBP1, CYP2C18, SYK, TSPAN5, CCP110, ATP5PF, ARHGAP22, PTGER3, TNFRSF10D, GLTP, SPMIP8, PPM1K, GTF2B, FRK, WNT5A, GTF3A, CREB3L1, TMEM45A, PLAAT3, LRRC8C, YWHAB, H2AC6, C2orf69, IFT25, PLA2G4D, STRIT1, PAG1, GNL2, PSMB8, JADE1, GPR157, GBP1, C1orf74, CCDC181, SLC22A23, FRMPD3, CENPN, SLCO3A1, LETM2, USP2, KIF15, PEAK1, SH3TC2, FOXO6, IRAK2, FAM171A1, SULT2B1, CACNB2, CDC6, ADIG, ARMC1, ZNF335, MUL1, ASNSD1, PLK2, VWA7, GNAL, AHNAK, SALL4, GLOD4, ECI2, TNFRSF1B, SLURP1, SCARB2, SLC30A1, ANO4, PLA2G3, AKR1C1, ARSJ, ZNG1C, SEPTIN8, C2CD3, PRTG, CLPB, EXTL2, PAPSS2, PGF, ATP5PO, WRAP53, XAB2, CBR1, MAP3K5, MYLIP, TSPAN15, SUPT4H1, HS6ST1, MAD2L1, H1-10, GASK1B, AKAP1, BZW1, CD9, ENG, COLEC11, SPRY2, CYP4F11, DECR1, UGT8, CD22, CD55, REPS1, CCAR2, SAMD12, SCG5, VNN2, RGS5, NAT1, SYNE2, ARL4D, ENO1, MAU2, RNF128, HMMR, SORD, NXF1, FSTL3, CXXC4, MRPS18C, SDCBP2, C4orf46, XPO7, EVA1C, CATSPERB, RHBDL2, CDKN2A, UGDH, RPS27A, MCOLN1, CDCA4, PLEKHG4B, RPL19, SELENBP1, VDAC1, CTSB, ATP10A, H4C14, UTY, EPHA2, ZNF619, MINDY4, RBL1, CEP55, P2RY11, SMARCA5, SLPI, FAT2, TMX1, HSPH1, SQOR, UBE2M, ACAD8, RASAL3, POLR2B, CAPZA1, TMEM147, SSR3, KIF18B, HTR7, TCEA1, BST2, PALMD, VWA3A, ACBD5, PSMD11, CACNA1I, KCNK9, PRRT2, H3C10, MGST1, GAD1, ABCA7, FBXO45, WASHC3, H2AC13, CRABP2, TONSL, HELLS, PEDS1-UBE2V1, RPS23, RELL1, ERCC6L, SERF1B, HRH2, KRT7, SPTLC3, PTPN13, C2CD2, CHAF1A, SFXN1, PATL2, SLC9B2, GTPBP4, GPI, CAND1, RUNX1, H3C3, FRG2, CRK, TUBB2A, SGO1, RFWD3, CARMIL1, PCDHA3, PTPRU, HERC6, FAM234B, CELSR2, NAA16, NUP43, SORT1, IKZF3, H1-5, PDCD11, FAM241A, PIAS1, NUP155, SLF1, BCAS1, NHLH1, ZG16, PCP2, ETS1, RHOC, FRMD8, RAB35, GOLGA8H, ATP6V0B, HSPA14, RGMA, RGL1, C17orf67, CDH11, ALX4, TAP1, TSHZ2, UNC13B, RFC1, PPIP5K2, PRKACA, TEX19, PFDN6, PXYLP1, TRPS1, ANKRD12, ZC3H12C, APOL3, HLA-B, IRF2BP2, PLPPR4, UQCRH, CRACD, USP1, S100A9, IFI6, CAMK1D, RPL23A, DDX39A, BUB1B, PRPF6, ACADM, TRIM34, PFKFB2, TOP2A, DDOST, EML6, ANP32E, TMEM178B, OLIG2, ATP5MC1, SCML4, MPZL2, NOP56, HMOX1, FASN, TKT, SGO2, LAMB1, C1orf159, MINDY1, MELK, RAB27B, PAPOLB, FEM1A, ATRIP, CYP4F8, H2BC21, RPS6KA1, H4C3, ERV3-1, KRT80, LRIG3, UBE2C, RASGRP1, GXYLT2, FRRS1, EIF1B, COX6B1, PLCL2, DDX3X, RIN1, SLC43A3, TRIM28, CCT2, CYP4F3, NR4A1, TGM5, JCAD, MTUS1, HECTD3, MSANTD1, SNAI2, SNX3, H2BC12, ATP6V1B2, HS3ST1, ADGRE5, IRF6, FRAS1, RPS6KB2, HMGN2, GAL, FAM86B2, PPT1, TERF2IP, CEP85L, LYPLA2, ZYG11A, TGFBR3, UGT2B7, ABCD3, PACS1, CREBL2, UST, FOXJ2, NHLRC4, TMSB10, NME1, GRAMD1B, CPEB4, CENPVL1, ILDR2, TM2D2, TMPRSS6, CENPB, LRRTM4, HAPLN3, GSR, TCOF1, LAMB3, ASAH2, GARIN1B, MCM2, PPP6R1, H3C4, SH2D4B, ROR1, PLPP1, DHH, DLX3, AOC3, MCM3, NR2F1, TMBIM1, FANCD2, SAT1, CLUH, SLC26A3, ZC3H12A, ARV1, TNFSF18, TLR3, CD82, ARHGAP45, SMAD3, BORCS5, AMHR2, ACSL1, COL7A1, SLC8A2, TEX12, PSMD3, HNRNPU, SMOC1, TNNC2, LPAR2, NNT, EML5, CACHD1, RPL36AL, SLC7A6, SF3B4, FERMT3, SLC35G1, TMTC3, SYT11, PROS1, SLC29A1, GRHL2, IQGAP1, GOLT1B, E2F1, JMJD7, SDC4, AP1M1, RIMS3, PPAN-P2RY11, ARHGAP30, FOXF2, GBP2, GTF2H2, RPL28, ADAMTS4, PRSS23, SNX5, RTN4RL1, RHPN2, HAPSTR2, IL15, PADI2, CTSK, CD36, CDC42EP4, CAVIN1, CCDC13, FAM177A1, EIF4EBP2, BRWD1, CDC42SE2, CHPF, GLRX5, LDHB, EMP2, DBI, ABCC11, MPDU1, TTK, ZNF488, GABRB2, CD68, CLDN7, YWHAH, GLA, GBP3, CBR3, ATP1A1, NYNRIN, ETV4, PLAUR, CAMTA2, TMEM40, SLCO5A1, BAG3, CRISP3, RNF168, TLDC2, PWWP3A, ASPH, ST6GALNAC4, KIF11, GABRA3, TPRG1, ANXA7, TCAF2, ARHGEF39, BTG1, OPTN, CAMK2D, RPS27, TMEM11, H2BC14, MFSD2A, LLGL2, NOS1AP, BCL2L12, ASB13, CCL28, HJURP, KCNMA1, MSMO1, PIP5K1C, RADX, PLEKHF1, SERPINB5, FBXO32, PPP2R5E, NKIRAS1, H2BC12L, CD226, VANGL1, HSPE1-MOB4, ABCB9, EFCAB10, DPP9, AKIRIN1, CCSAP, ATAD2, SRXN1, CA14, PRRT1B, GNAI1, DCTPP1, DCLK2, SF3B5, ESCO2, MCM4, SV2A, MUCL1, RPL18A, SLC25A34, CCT5, ADGRA2, MFAP3, NAA50, ARPP19, FZD7, NAIP, POP1, RRP1B, INSR, RNASE13, CAP1, BSG, LRRC4C, ARRB1, DIPK2A, SLC39A8, PITX2, H2BC17, CT45A2, PITPNM3, SLC30A3, BMI1, SP2, MCM10, SLC5A6, ATAD3A, IFNAR2-IL10RB, TIMM23, FIRRM, CCDC28B, CMYA5, CAMKMT, TSPAN8, BNIPL, RHOBTB2, NOTCH2NLA, RNASEH2A, FHOD3, SEC24C, NOP10, UGT1A4, RNF145, CLEC7A, CCDC62, AAGAB, TLE5, PSD3, SELL, KCNK1, LDLRAP1, ANKRD50, SERPINB7, COLEC10, SNX25, PRLH, SGK3, PIGR, ADH1C, DHRS2, TLNRD1, GUCY2D, ACTB, LRRC8E, LMNA, RNF150, MRPL39, RCC1, ATAD3C, FN3KRP, UBTD1, TTPA, KMT5C, TMEM47, GNRH2, COQ10B, SLC44A3, SULT1B1, RCSD1, WBP1L, MEF2D, SLC41A2, STOX2, RPL30, C19orf85, SRP54, GPAT3, TMEM63A, PTK2B, NTRK2, JPT1, RBM12B, CBX2, S100A8, SMCO4, NPM2, RAD23A, TGFBR2, FKBP5, TPD52, FZD8, MICOS13, GDE1, PSRC1, PSME4, PBK, H3C2, UQCRQ, UGT1A1, H4C5, EML3, CPTP, BIRC5, CDKN2C, THBD, SEMA6B, HES1, ZDHHC11, NXPH3, ELOVL1, PRLR, NTNG1, PPARGC1B, SLFN12, SYT16, NDUFV3, LAMC1, SRGAP2B, PDLIM1, ERVK3-1, EMC7, DSP, IRX5, BACE2, CD47, PPP2R5A, MAGEA10, IFIT2, PI4K2A, SLC26A4, POU4F1, CCL20, SAA1, MSH4, JPH3, EPHX3, VNN1, WWC3, SMARCA4, METTL16, MYO19, GNG14, MPV17L2, TTYH2, RPTOR, MRPS28, C1orf35, MRPL34, MAPKAPK2, SLC30A7, KBTBD8, MYADM, MTSS2, DCK, A2ML1, TCF3, NEB, TMEM208, ABRACL, CD7, OSBPL7, RPL8, HSPBP1, BZW2, EED, VGLL3, ATP1A2, RPS6KB1, CCNB1, ALDH3A2, PLCD3, PRIMA1, PLS3, PATJ, NKG7, DDX46, CHDH, PTBP1, APLNR, CCSER1, RPS20, KRABD1, ZNF395, ELOC, RPS27L, C1QTNF4, TNFSF10, ATG4D, FDFT1, PDZD2, SNRNP27, RAD54B, NFKBIZ, FAM222A, CDKN2D, CENPVL2, MED14, FAXDC2, TXLNA, REXO1, PADI3, HAUS8, PTCH2, RRP36, H2AC12, CASS4, C16orf46, TMEM97, SLC27A2, EPS15L1, PRMT5, DEDD, CCNE2, NDUFA12, CDK1, NCEH1, HOPX, CCNF, DCAF4L1, NLRP2, CAPN2, THOP1, ATP5MC3, SH3BP4, KANSL1, KRT32, RDH13, DRC2, MAPKAPK3, AGPAT3, RPP25, PAICS, HK3, DOHH, LSM3, SERINC2, KIRREL1, NR2F6, SLFN5, MRPL54, TGM2, LDOC1, CHD4, PPP2CA, STYX, NASP, INTS10, CAB39, HSPA4, H3C11, TACC1, AKAP8L, PDE7A, CCNE1, PRP4K, SUPT16H, RMDN3, SERF2, STT3A, LRFN3, AKR1C2, C3orf70, NDUFA3, CHST3, CYP4F12, SLC12A2, GP6, RIPOR3, FRMD6, NPM1, CHRNA3, LIPH, WDHD1, QRICH1, ERAS, H3C14, PWWP3B, CEP85, ELAC2, SRRM1, HOMER1, CAPN14, IKBKB, TYRO3, STAC, TMEM154, SNTB1, LOC102724428, CC2D1A, GALNT18, UBA6, TCP10L, ANG, P4HB, C11orf98, L2HGDH, CRACDL, ISOC1, NDUFC2-KCTD14, TENT5A, DNM3, KIAA1217, UBASH3B, KLHL38, POLE, RPSA, RRM2, SETD4, CHI3L2, SH3GL2, GTSE1, RELB, USP54, ADGRL1, TMEM74B, ECT2, P4HA1, CLSPN, ABCB10, SEMA3C, ARSK, H2AX, DOCK10, P4HA2
Column: mmc2.xlsx-Table_S3_Up_DARO_vs_WT-Table_S3_The_up-regulated_genes_in_C4-2B_DARO_group_compared_to_C4-2B_WT_group

Paper: PMC13564067 (part 1 of 6)
